Paper: PMC6650555
Gene lists read by software from the paper's tables and supplementary files (Rummagene). Names were converted to human gene symbols, whatever the organism studied; row order is not kept.

Column: mBio.01428-19-st003.xlsx-Sheet1-Unnamed_1
Genes (7): CDC73, CTR9, DAXX, IFI16, PAF1, PML, UBTF

Column: mBio.01428-19-st001.xlsx-Sheet1-Unnamed_1; mBio.01428-19-st001.xlsx-Sheet1-Unnamed_13
Genes (159): AATF, AGRN, BAZ1B, BMS1, BOP1, C3, CDC73, CEBPZ, CENPV, CMSS1, COL18A1, CTCF, CTR9, DAP3, DDX10, DDX24, DDX27, DDX31, DDX54, DDX56, DICER1, DIMT1, EDC4, ERAL1, FTSJ3, GAR1, GLYR1, GNL2, GPATCH4, GPC1, GPC3, GPC4, GPC6, GRSF1, GRWD1, H1-0, HERC5, IFI16, ISG20L2, KNOP1, KPNA3, KRI1, KRR1, LARP4, LARP7, LAS1L, LEO1, LLPH, LYAR, MAGOHB, MAK16, MOV10, MRM3, MRPL1, MRPL11, MRPL15, MRPL18, MRPL19, MRPL21, MRPL22, MRPL23, MRPL3, MRPL41, MRPL43, MRPL44, MRPL45, MRPL49, MRPL54, MRPL9, MRPS10, MRPS11, MRPS14, MRPS15, MRPS16, MRPS17, MRPS18A, MRPS18B, MRPS18C, MRPS2, MRPS22, MRPS23, MRPS24, MRPS25, MRPS26, MRPS27, MRPS28, MRPS31, MRPS33, MRPS34, MRPS35, MRPS5, MRPS6, MRPS7, MRPS9, MRTO4, NCBP1, NGDN, NHP2, NIFK, NIP7, NKRF, NOC3L, NOL10, NOL6, NOP16, NSA2, NSD2, NVL, PAF1, PAK1IP1, PDCD11, PELP1, PES1, POP1, PPAN, PRKRA, PTCD1, PTCD3, PUM3, PURA, PWP1, RALY, RBM28, RBM34, RCL1, REXO4, RPF2, RPL7L1, RRP1, RRP15, RRP7A, RRP8, RRP9, RRS1, SDC2, SERPINB4, SKIC8, SMARCA5, SRP68, SRP72, SURF6, TALDO1, TENT4B, TEX10, TFB1M, TRA2A, UBTF, UPF1, UTP23, WDR12, WDR18, WDR46, WDR5, WDR75, YTHDC1, ZC3H18, ZCCHC3, ZNF512, ZNF768
